Source: Rummagene, which extracts columns of genes from supplementary tables. Genes are given as human symbols even where the study used another organism, and not in the table's order.

Genes (6): HRAS, MAP3K9, NSD2, PTEN, SF3B1, VPS41
Column: 41467_2018_6027_MOESM16_ESM.xlsx-Sheet1-Supplementary_Data_14_Somatic_mutations_across_40_cSCC_WES_samples_for_HRAS_MAP3K9_PTEN_SF3B1_VPS41_and_WHSC1
Caption: Supplementray Data 14

Genes (15): ATP1A1, CACNA1C, CDKN2A, CLCN3, FLNB, GLIS3, HERC6, MAP3K9, NOTCH1, NOTCH2, NSD2, SF3B1, TP53, TRAPPC9, VPS41
Column: 41467_2018_6027_MOESM31_ESM.xlsx-Sheet1-Unnamed_5; 41467_2018_6027_MOESM31_ESM.xlsx-Sheet1-Unnamed_6
Caption: similar mutational profiles in primary tumour samples and cell lines (Fig. 8c, Supplementary Data **29**)  Supplementary Data 29

Genes (21): ACVR2A, ATP1A1, CNDP2, FAT1, GMDS, GRHL2, HECTD4, ICAM1, LRP1, NEDD4L, NRCAM, POLH, PRB1, PRMT3, RPLP1, SEMA5A, SOS2, SULF1, TMEM51, VWF, ZNF528
Column: 41467_2018_6027_MOESM25_ESM.xlsx-Sheet1-Supplementary_Data_23_Cross_Study_Comparison_of_Significantly_Mutated_Genes_by_Differentiation_Status
Caption: non-silent mutations in some of these genes have been observed in cSCC10 (Supplementary Data **23**)  Supplementary Data 23

Genes (22): ATP1A1, CACNA1C, CDKN2A, CLCN3, CRY1, FLNB, GLIS3, GRHL2, HERC6, HRAS, LCLAT1, MAP3K9, MAPK1IP1L, NOTCH1, NOTCH2, NSD2, PTEN, SF3B1, TMEM51, TP53, TRAPPC9, VPS41
Column: 41467_2018_6027_MOESM19_ESM.xlsx-Supplementary_Data_17-Supplementary_Data_17_Comaparison_of_22_SMGs_alteration_frequencies_in_immunosupressed_IS_an_immunocompetent_IC_patient_samples; 41467_2018_6027_MOESM23_ESM.xlsx-Sheet1-Supplementary_Data_21_Rank_order_clonality_of_22_SMG_nonsynonymous_mutations; 41467_2018_6027_MOESM15_ESM.xlsx-Sheet1-Supplementary_Data_13_Cross_Study_Comparison_of_Significantly_Mutated_Genes
Caption: that arise in these patient groups have common drivers (Fig. 3b and Supplementary Data **17**)  Supplementary Data 17

Genes (96): ACOX1, ACTG1, ADAM28, ADIPOR1, AHNAK, ANTXR1, ARID1A, ATP1A1, ATP6V0C, ATP8A1, CACNA1C, CDKAL1, CDKN2A, CLCN3, CROT, CRY1, CRY2, CRYBG1, DDX3X, DGKD, DHPS, DHX32, DHX38, DST, DUSP4, EMSY, ERRFI1, FANCD2, FAT1, FLNB, FRYL, GLIS3, GNA11, GNE, GRHL2, GTPBP4, HDAC9, HECTD4, HMCN1, HRAS, ITGAV, JMJD6, KALRN, KNL1, LAMC1, LCLAT1, LOXL4, LRP6, MUC4, NME1-NME2, NOTCH1, NOTCH2, NSD2, OGDH, PCSK6, PDK1, PDZD8, PIGN, PIK3C2A, PIK3R1, PLA2G6, PPFIBP1, PRUNE2, PTEN, ROCK2, RRP9, SCP2, SDHB, SEC31A, SF3B1, SLC2A1, SLC4A1AP, SMC5, SMG1, SPG11, SPTAN1, SYNE1, TANC1, TASOR, TIAL1, TM9SF2, TMEM51, TP53, TRIO, TRPV4, TSHZ3, TXNRD1, UBE3B, USP19, USP4, VPS41, YIPF1, ZKSCAN2, ZMYM4, ZNF528, ZSWIM8
Column: 41467_2018_6027_MOESM11_ESM.xlsx-Sheet1-Supplementary_Data_9_Significantly_mutated_genes_across_40_cSCC_exomes_based_on_OncodriveFM_q_0_05
Caption: p < 0.05, Supplementary Data 8, Oncodrive-FM27 (significance cutoff q < 0.05, Supplementary Data **9**)  Supplementary Data 9

Genes (96): ACOX1, ACTG1, ADAM28, ADIPOR1, AHNAK, ANTXR1, ARID1A, ATP1A1, ATP6V0C, ATP8A1, CACNA1C, CDKAL1, CDKN2A, CLCN3, CROT, CRY1, CRY2, DDX3X, DGKD, DHPS, DHX32, DHX38, DST, DUSP4, EMSY, ERRFI1, FANCD2, FAT1, FLNB, FRYL, GLIS3, GNA11, GNE, GRHL2, GTPBP4, HDAC9, HECTD4, HMCN1, HRAS, ITGAV, JMJD6, KALRN, KNL1, LAMC1, LCLAT1, LOXL4, LRP6, MUC4, NME2, NOTCH1, NOTCH2, NSD2, OGDH, PCSK6, PDK1, PDZD8, PIGN, PIK3C2A, PIK3R1, PLA2G6, PPFIBP1, PRUNE2, PTEN, ROCK2, RRP9, SCP2, SDHB, SEC31A, SF3B1, SLC2A1, SLC4A1AP, SMC5, SMG1, SOD2, SPG11, SPTAN1, SYNE1, TANC1, TASOR, TIAL1, TM9SF2, TMEM51, TP53, TRIO, TRPV4, TSHZ3, TXNRD1, UBE3B, USP19, USP4, VPS41, YIPF1, ZKSCAN2, ZMYM4, ZNF528, ZSWIM8
Column: 41467_2018_6027_MOESM11_ESM.xlsx-Sheet1-Unnamed_1
Caption: p < 0.05, Supplementary Data 8, Oncodrive-FM27 (significance cutoff q < 0.05, Supplementary Data **9**)  Supplementary Data 9

Genes (6): CACNA1C, FLNB, GLIS3, HERC6, MAPK1IP1L, TRAPPC9
Column: 41467_2018_6027_MOESM17_ESM.xlsx-Sheet1-Supplementary_Data_15_Somatic_mutations_across_40_cSCC_WES_samples_for_FLNB_GLIS3_CACNA1C_HERC6_TRAPPC9_and_MAPK1IP1L
Caption: FLNB, GLIS3, CACNA1C, HERC6, TRAPPC9, MAPK1P1L (Fig. 3b, Supplementary Fig. 7 and Supplementary Data **15**)  Supplementary Data 15

Genes (6): ATP1A1, CLCN3, CRY1, GRHL2, LCLAT1, TMEM51
Column: 41467_2018_6027_MOESM18_ESM.xlsx-Sheet1-Supplementary_Data_16_Somatic_mutations_across_40_cSCC_WES_samples_for_GRHL2_CLCN3_TMEM51_ATP1A1_LCLAT1_and_CRY1
Caption: CLCN3, TMEM51, ATP1A1, LCLAT1 and CRY1 (Fig. 3b, Supplementary Fig. 8 and Supplementary Data **16**)  Supplementary Data 16

Genes (5): ATP1A1, CLCN3, CRY1, LCLAT1, TMEM51
Column: 41467_2018_6027_MOESM18_ESM.xlsx-Sheet1-GRHL2
Caption: CLCN3, TMEM51, ATP1A1, LCLAT1 and CRY1 (Fig. 3b, Supplementary Fig. 8 and Supplementary Data **16**)  Supplementary Data 16

Genes (109): A1CF, ABHD12B, ACVR2A, B3GNT3, C22orf15, C4BPA, CA6, CCDC70, CD5L, CDKN2A, CFAP107, COL25A1, COL4A4, CPNE3, CRY1, CUTA, CXCL9, CYP7B1, DAZL, DNAJA3, DNAJB11, DUSP22, ELMO3, ERICH6, EYA3, FBXL20, FBXO15, FCRL3, G6PC1, GALM, GARNL3, GGT7, GLIPR1L2, GRHL2, GRXCR1, H3-5, HERC6, HRAS, HTR3B, IAPP, ICA1, ICAM1, JTB, LCLAT1, LSM5, LYZ, MAP1LC3B2, MAP3K9, MAPK1IP1L, MAS1, METAP2, MRAP2, MS4A5, MUC1, NOTCH1, NOTCH2, NPFF, NT5DC1, ODAM, OPALIN, OR2L2, OR4D6, OR51B2, OR5AR1, P2RX3, PABPC3, PEX5L, PJVK, PMVK, PON1, PRB1, PRB2, PRB3, PRB4, PRMT3, PROK2, PTEN, RALYL, SF3B1, SFXN1, SH2B2, SKA1, SLC12A3, SLC20A1, SLC22A10, SLC2A10, SLC44A5, SNX24, SPMIP2, SULF1, TBC1D21, TMED6, TMEM45A, TMEM51, TOMM7, TPO, TRAPPC2L, TRAPPC9, TRAT1, TSPAN5, TTLL2, UGP2, UQCC6, USP17L2, VPS41, WNT16, WNT2, ZMAT4, ZNF426
Column: 41467_2018_6027_MOESM10_ESM.xlsx-Supplementary_Data_8-Supplementary_Data_8_Significantly_mutated_genes_of_40_cSCC_exomes_based_on_MutSig_analysis_p_0_05
Caption: employed three statistical mutational significance methods; MutsigCV26 (significance cutoff p < 0.05, Supplementary Data **8**)  Supplementary Data 8

Genes (169): ABI3BP, ACD, ACLY, ADNP2, ANAPC5, ANKFY1, ANKRD12, APBB3, AQR, ASCC3, ASH2L, ATF7IP, ATN1, ATP10A, ATP1A1, ATXN2, BRPF3, CACNA1C, CADPS2, CCAR1, CEP170B, CHSY1, CLCN3, CRACD, CRNKL1, CSPG4, DAAM2, DACT1, DAXX, DCLK1, DDX60L, DENND3, DHX34, DLC1, DNAAF9, DNAH1, DOCK2, DOCK9, DOT1L, EHHADH, EIF3A, EMILIN2, EP300, EPHB3, ERMP1, FAM193A, FAM78A, FBH1, FLNB, FLNC, GAB1, GARRE1, GLIS3, GOLGB1, HERC6, HRAS, HYOU1, INHBB, ITGA7, ITPR3, KANSL1, KCNMA1, KDM3B, KMT5B, LAMC3, LATS2, LCLAT1, LMLN, LYST, MAML1, MAP3K9, MAPK1IP1L, MBD5, MED13L, MED23, MGA, MIOS, MTMR11, MTOR, MX2, MYH14, NACA, NBAS, NCKAP1L, NCOA1, NCOR1, NEO1, NFATC1, NLRC5, NOTCH2, NR3C2, NRCAM, NSD2, PARD3, PARP4, PCDH12, PHKA1, PI4KA, PIKFYVE, PIP5K1A, PLEKHG3, PLXNA1, PRKD1, PTCD1, PTPN14, PXDN, RALGAPA1, RBMXL1, RGPD4, RHOBTB2, RNF43, RPS6KC1, RREB1, SDK1, SH3PXD2A, SHPRH, SHROOM4, SIPA1, SIPA1L3, SLC45A4, SLC4A7, SLIT3, SNX19, SPHK2, SRCAP, SRRM1, STK11IP, STON2, SUPT20H, TAF8, TBC1D9, TCF20, TET3, TGFBR3, TIMELESS, TJP1, TLR4, TMC4, TMEM51, TNRC6A, TP53, TRAF5, TRAPPC9, TRIOBP, TRIP11, TRIP12, TRPM4, TRPV1, TTC39B, TTLL5, USP34, USP40, VCAM1, WNK1, WNK2, WWC2, ZC3H6, ZFYVE28, ZHX1, ZMYM6, ZNF106, ZNF155, ZNF326, ZNF43, ZNF496, ZNF626, ZNF791, ZNF814, ZYX
Column: 41467_2018_6027_MOESM12_ESM.xlsx-Sheet1-Supplementary_Data_10_Significantly_mutated_genes_across_40_cSCC_exomes_based_on_OncodriveClust_q_0_05
Caption: < 0.05, Supplementary Data 9 and Oncodrive-CLUST28 (significance cutoff q < 0.05, Supplementary Data **10**)  Supplementary Data 10

Genes (170): ABI3BP, ACD, ACLY, ADNP2, ANAPC5, ANKFY1, ANKRD12, APBB3, AQR, ASCC3, ASH2L, ATF7IP, ATN1, ATP10A, ATP1A1, ATXN2, BRPF3, CACNA1C, CADPS2, CCAR1, CEP170B, CHSY1, CLCN3, CRACD, CRNKL1, CSPG4, DAAM2, DACT1, DAXX, DCLK1, DDX60L, DENND3, DHX34, DLC1, DNAAF9, DNAH1, DOCK2, DOCK9, DOT1L, EHHADH, EIF3A, EMILIN2, EP300, EPHB3, ERMP1, FAM193A, FAM78A, FBH1, FLNB, FLNC, GAB1, GARRE1, GLIS3, GOLGB1, HERC6, HRAS, HYOU1, INHBB, ITGA7, ITPR3, KANSL1, KCNMA1, KDM3B, KMT5B, LAMC3, LATS2, LCLAT1, LMLN, LYST, MAML1, MAP3K9, MAPK1IP1L, MBD5, MED13L, MED23, MGA, MIOS, MTMR11, MTOR, MX2, MYH14, NACA, NBAS, NBPF10, NCKAP1L, NCOA1, NCOR1, NEO1, NFATC1, NLRC5, NOTCH2, NR3C2, NRCAM, NSD2, PARD3, PARP4, PCDH12, PHKA1, PI4KA, PIKFYVE, PIP5K1A, PLEKHG3, PLXNA1, PRKD1, PTCD1, PTPN14, PXDN, RALGAPA1, RBMXL1, RGPD4, RHOBTB2, RNF43, RPS6KC1, RREB1, SDK1, SH3PXD2A, SHPRH, SHROOM4, SIPA1, SIPA1L3, SLC45A4, SLC4A7, SLIT3, SNX19, SPHK2, SRCAP, SRRM1, STK11IP, STON2, SUPT20H, TAF8, TBC1D9, TCF20, TET3, TGFBR3, TIMELESS, TJP1, TLR4, TMC4, TMEM51, TNRC6A, TP53, TRAF5, TRAPPC9, TRIOBP, TRIP11, TRIP12, TRPM4, TRPV1, TTC39B, TTLL5, USP34, USP40, VCAM1, WNK1, WNK2, WWC2, ZC3H6, ZFYVE28, ZHX1, ZMYM6, ZNF106, ZNF155, ZNF326, ZNF43, ZNF496, ZNF626, ZNF791, ZNF814, ZYX
Column: 41467_2018_6027_MOESM12_ESM.xlsx-Sheet1-Unnamed_1
Caption: < 0.05, Supplementary Data 9 and Oncodrive-CLUST28 (significance cutoff q < 0.05, Supplementary Data **10**)  Supplementary Data 10

Paper: PMC6131170
